Paper: PMC12009370
Source: Rummagene, which extracts columns of genes from supplementary tables. Genes are given as human symbols even where the study used another organism, and not in the table's order.

Column: 41419_2025_7658_MOESM5_ESM.pdf-0-MYCN; 41419_2025_7658_MOESM5_ESM.pdf-0-MYCN_1
Genes (19): SAPCD2 ERN1 NRG1 ASCL1 E2F7 CHD5 PPM1D TP53 BBC3 EZH2 KDM6B ENO2 KDM6A CDKN1A MDM2 TUBB3 ATF4 RB1 NGF
